Paper: PMC7589524
Source: Rummagene, which extracts columns of genes from supplementary tables. Genes are given as human symbols even where the study used another organism, and not in the table's order.

Column: 41419_2020_3104_MOESM10_ESM.docx-0-Gene_name
Caption: analyses of 53 primary LSCCs and matched adjacent normal mucosa tissues (ANM) (Supplementary Table **S5**)  Supplementary Table S1-S9
Genes (50): ARHGAP11A, CD276, CDH3, CENPF, COL12A1, COL17A1, COL1A1, COL1A2, COL3A1, COL4A1, COL4A2, COL5A1, COL5A2, COL6A3, COL7A1, ECT2, FANCI, FN1, FOXM1, FSCN1, GJA1, GPNMB, H2AC16, IFI27, ITGA6, KPNA2, KRT17, LAMA3, LAMC2, LUM, MCM2, MKI67, MYO1B, ODC1, PHLDB2, PLAU, POSTN, PRC1, SERPINH1, SKA3, SLC16A1, SLC2A1, SLC7A5, SPAG5, SPARC, SULF1, TGFBI, TNC, TOP2A, TP63

Column: 41419_2020_3104_MOESM10_ESM.docx-2-ID
Caption: analyses of 53 primary LSCCs and matched adjacent normal mucosa tissues (ANM) (Supplementary Table **S5**)  Supplementary Table S1-S9
Genes (622): ABCA13, ABCA3, ABCC2, ABCG1, ABL1, ABL2, ACAT1, ACLY, ACOT7, ACTB, ACTG1, ACTN1, ACTN4, ADGRB2, ADIPOR1, AFAP1, AGO2, AHCY, AHNAK, AIDA, AKAP1, AKR1C1, AKR1C2, AKR1C3, ALCAM, ALDH2, ALDOA, ALDOC, ALPG, ALPI, AMOTL1, AMOTL2, ANKLE2, ANKRD13C, ANKRD52, ANOS1, ANPEP, ANTXR1, ANXA2, ANXA3, AQP3, ARF3, ARF4, ARGLU1, ARHGAP11A, ARHGAP18, ARHGAP35, ARHGAP42, ARHGEF9, ARL2BP, ARLN, ARSB, ASPH, ASS1, ATAD1, ATF3, ATG13, ATL3, ATP1B1, ATP1B3, ATP5F1A, ATP9A, AURKA, AXIN2, AXL, B2M, B4GALT1, BACE2, BACH1, BAG1, BASP1, BCL2L15, BEX3, BHLHE40, BICC1, BIN1, BLTP2, BLTP3A, BLVRB, BMP2, BMPR2, BNIP3, BNIP3L, BOD1L1, BRI3BP, BSG, BTF3L4, BTN2A1, BUB1, BZW1, C1S, C3, C4BPB, CA12, CA9, CAD, CALM3, CAMSAP1, CAPG, CAPN2, CAPRIN1, CASP7, CAV1, CAV2, CAVIN3, CBX5, CCDC117, CCN1, CCNB1, CCNB2, CCND1, CCND3, CCT3, CCT4, CCT7, CD164, CD46, CD55, CD83, CDC20, CDC25B, CDC27, CDC42BPB, CDC42SE2, CDC50A, CDH13, CDH2, CDK6, CDV3, CENPF, CHD2, CHST2, CHST3, CIAO2B, CKAP5, CKS2, CLMP, CLPTM1L, CLSTN1, CLU, CMPK1, CNN2, CNOT1, CNTRL, COBLL1, COL15A1, COX5B, COX7B, CPM, CPNE1, CPS1, CPT1A, CRABP2, CREB3L2, CREBZF, CSF2RA, CSPG4, CSRP1, CSRP2, CTBP2, CTPS1, CTSB, CTSD, CUL4A, CYB5B, CYBA, CYTH3, DAPK1, DAZAP2, DBI, DCN, DCP2, DDHD2, DDIT4, DDN, DEPDC7, DIAPH3, DICER1, DMD, DNAJB1, DNAJB6, DNAJC10, DNER, DNPH1, DSC2, DVL1, EEF1A1, EFCAB14, EFEMP1, EFHD1, EFNA1, EGFR, EHD1, EHD2, EIF4B, EIF4EBP2, ELF3, ELF4, ELK4, EMP1, EOGT, EPAS1, EPB41L5, EPHA2, EPS8L3, ERG28, ESAM, ESPL1, ETV4, EZR, FABP3, FAM111B, FAM162A, FAM168B, FAM20B, FAM3C, FARP1, FBLN1, FBRSL1, FBXO30, FBXO45, FCF1, FGFR1, FHL1, FLNA, FLVCR1, FN1, FOLR1, FOSL1, FOSL2, FOXN3, FOXQ1, FSTL1, FUBP1, FURIN, G3BP1, GANAB, GAS1, GBE1, GCLC, GFPT1, GIT1, GLCCI1, GLIS3, GM2A, GNG11, GNG12, GOLGA8A, GOLM1, GPI, GPRC5A, GRB10, GREB1L, GSN, HABP4, HACD2, HACD3, HAX1, HBE1, HDAC6, HK2, HMMR, HMOX1, HNF4A, HNRNPA1, HNRNPD, HPD, HPS5, HSP90AA1, HSP90AB1, HSPA1A, HSPA1B, HSPA4, HSPA5, HSPA8, HSPD1, HSPH1, IDH1, IER5L, IFI6, IGF2R, IL18, IL32, INF2, ING3, INSIG1, IQGAP1, IRAK1, ITGA5, ITGB4, ITGB5, ITPK1, ITPR1, ITPR2, ITPRID2, IVNS1ABP, KCNK1, KCTD12, KCTD20, KCTD7, KDELR3, KDM5B, KDM7A, KHSRP, KIF14, KIF18A, KIF1C, KIF20A, KIF23, KIF2C, KIFC3, KLF9, KNSTRN, KPNA4, KRT17, KRT80, LANCL1, LDHA, LIFR, LIMCH1, LITAF, LTAP1, LTBP1, MACF1, MACROH2A1, MAFK, MAMLD1, MAN1A1, MAOB, MAP4K4, MARVELD1, MCAM, MCM6, METAP1, METTL17, MGST3, MICAL2, MIEF1, MLEC, MLKL, MPRIP, MRPS35, MSMO1, MT1E, MT2A, MTCL2, MTMR12, MTOR, MTUS1, MUC1, MVP, MYBL1, MYBL2, MYC, MYH9, MYO10, MYO15B, MYO5A, MYOF, MZT1, NAA15, NAP1L5, NCEH1, NDUFB2, NEBL, NECAP2, NECTIN2, NEK7, NEO1, NFIC, NFKBIA, NFKBIZ, NOC2L, NOP53, NPAS2, NPNT, NPY4R, NR2F2, NSD2, NT5E, NTN4, NUB1, NUCKS1, NUDT5, NUP50, NUP98, NXN, OAS3, OGT, OLFML2A, OLFML2B, OLR1, OSBP2, OSMR, OXA1L, P2RY6, P4HA1, P4HA2, P4HA3, PABPC4, PACS1, PAIP1, PANX1, PAPSS2, PAWR, PDAP1, PDE3A, PDHB, PDK1, PDK4, PEA15, PEDS1, PERP, PFKFB2, PFKFB4, PFN2, PGAM1, PGAP6, PGK1, PGM2L1, PHGDH, PHIP, PHTF2, PIEZO2, PIK3CB, PKM, PKN1, PKP4, PLA2G4A, PLAGL1, PLCXD1, PLEKHA8, PLEKHB2, PLK1, PLOD2, PMEPA1, PODXL, PPARA, PPARGC1A, PPIA, PPM1H, PPP1R13L, PRC1, PRDX5, PRKAR2A, PRPF38A, PRR11, PSMG3, PTDSS2, PTER, PTGS1, PTGS2, PTP4A1, PTP4A2, PTPRF, QSER1, RAB11A, RAB2A, RAB42, RAB5B, RAB7A, RAF1, RALB, RALY, RANBP1, RANGAP1, RAP1GAP, RAP2B, RAPGEF1, RBM27, RECQL, REEP3, RHBDL1, RHOB, RHOBTB1, RIMOC1, RNASEH2A, RNF145, RNF182, RNF26, RNMT, RORC, RPL13A, RPL15, RPL23, RPL34, RPL41, RPS13, RPS16, RPS21, RPS27, RPS27L, RPS5, RPS6KA3, RRM2, RRP1B, RUMY2, RYR2, S100A4, S100A6, S100P, SAMD11, SAR1A, SCARA3, SCRIB, SDC1, SDC2, SEC24C, SEC24D, SEC61G, SELENBP1, SEMA5A, SERP1, SFT2D2, SFXN1, SGPP1, SH3GL2, SIGMAR1, SIK1, SIM2, SIVA1, SKA3, SLC26A2, SLC29A1, SLC29A4, SLC2A1, SLC2A13, SLC30A7, SLC44A1, SLC6A9, SLC7A11, SLC7A2, SMARCC1, SMS, SNAI2, SNED1, SOAT1, SOD1, SORT1, SOWAHC, SPDL1, SPINK6, SPTBN1, SPTSSA, SQLE, SRD5A1, SSBP3, SSR1, SSR2, SSTR1, ST14, ST3GAL1, STARD4, STC2, STIP1, STK24, STOM, STS, STT3B, SUN1, SURF4, SYNE1, SYNPO, TADA3, TAGLN2, TARDBP, TCF3, TEAD1, TENT5A, TES, TGFBR2, TIFA, TJP2, TMBIM6, TMEM245, TMEM47, TNFAIP2, TNFAIP8, TNFRSF12A, TNFRSF21, TNS3, TOB1, TOMM7, TOR4A, TPD52L2, TPI1, TPR, TPX2, TRAF3IP2, TRIM27, TRIM29, TRIO, TRIP13, TSPAN18, TTL, TVP23A, TYRO3, UACA, UAP1, UBAP2, UBASH3B, UBE2S, UBE2Z, UBE3C, UBR4, UPP1, USF2, USH1C, USP24, USP6NL, UTRN, VANGL1, VMP1, WDR1, WEE1, WNT10B, YWHAZ, ZNF282, ZNF292, ZNF331, ZNF385A, ZNF503

Column: 41419_2020_3104_MOESM10_ESM.docx-2-Gene_name
Caption: analyses of 53 primary LSCCs and matched adjacent normal mucosa tissues (ANM) (Supplementary Table **S5**)  Supplementary Table S1-S9
Genes (625): ABCA13, ABCA3, ABCC2, ABCG1, ABL1, ABL2, ACACA, ACAT1, ACLY, ACOT7, ACTB, ACTG1, ACTN1, ACTN4, ADGRB2, ADIPOR1, AFAP1, AGO2, AHCY, AHNAK, AIDA, AKAP1, AKR1C1, AKR1C2, AKR1C3, ALCAM, ALDH2, ALDOA, ALDOC, ALPG, ALPI, AMOTL1, AMOTL2, ANKLE2, ANKRD13C, ANKRD52, ANOS1, ANPEP, ANTXR1, ANXA2, ANXA3, AQP3, ARF3, ARF4, ARGLU1, ARHGAP11A, ARHGAP18, ARHGAP35, ARHGAP42, ARHGEF9, ARL2BP, ARLN, ARSB, ASPH, ASS1, ATAD1, ATF3, ATG13, ATL3, ATP1B1, ATP1B3, ATP5F1A, ATP9A, AURKA, AXIN2, AXL, B2M, B4GALT1, BACE2, BACH1, BAG1, BASP1, BCL2L15, BEX3, BHLHE40, BICC1, BIN1, BLTP2, BLTP3A, BLVRB, BMP2, BMPR2, BNIP3, BNIP3L, BOD1L1, BRI3BP, BSG, BTF3L4, BTN2A1, BUB1, BZW1, C1S, C3, C4BPB, CA12, CA9, CAD, CALM3, CAMSAP1, CAPG, CAPN2, CAPRIN1, CASP7, CAV1, CAV2, CAVIN3, CBX5, CCDC117, CCN1, CCNB1, CCNB2, CCND1, CCND3, CCT3, CCT4, CCT7, CD164, CD46, CD55, CD83, CDC20, CDC25B, CDC27, CDC42BPB, CDC42SE2, CDC50A, CDH13, CDH2, CDK6, CDV3, CENPF, CHD2, CHST2, CHST3, CIAO2B, CKAP5, CKS2, CLMP, CLPTM1L, CLSTN1, CLU, CMPK1, CNN2, CNOT1, CNTRL, COBLL1, COL15A1, COX5B, COX7B, CPM, CPNE1, CPS1, CPT1A, CRABP2, CREB3L2, CREBZF, CSF2RA, CSPG4, CSRP1, CSRP2, CTBP2, CTPS1, CTSB, CTSD, CUL4A, CYB5B, CYBA, CYTH3, DAPK1, DAZAP2, DBI, DCN, DCP2, DDHD2, DDIT4, DDN, DEPDC7, DIAPH3, DICER1, DMD, DNAJB1, DNAJB6, DNAJC10, DNER, DNPH1, DSC2, DVL1, EEF1A1, EFCAB14, EFEMP1, EFHD1, EFNA1, EGFR, EHD1, EHD2, EIF4B, EIF4EBP2, ELF3, ELF4, ELK4, EMP1, EOGT, EPAS1, EPB41L5, EPHA2, EPS8L3, ERG28, ESAM, ESPL1, ETV4, EZR, FABP3, FAM111B, FAM162A, FAM168B, FAM20B, FAM3C, FARP1, FBLN1, FBRSL1, FBXO30, FBXO45, FCF1, FGFR1, FHL1, FLNA, FLVCR1, FN1, FOLR1, FOSL1, FOSL2, FOXN3, FOXQ1, FSTL1, FUBP1, FURIN, G3BP1, GANAB, GAS1, GBE1, GCLC, GFPT1, GIT1, GLCCI1, GLIS3, GM2A, GNG11, GNG12, GOLGA8A, GOLM1, GPI, GPRC5A, GRB10, GREB1L, GSN, HABP4, HACD2, HACD3, HAX1, HBE1, HDAC6, HK2, HMMR, HMOX1, HNF4A, HNRNPA1, HNRNPD, HPD, HPS5, HSP90AA1, HSP90AB1, HSPA1A, HSPA1B, HSPA4, HSPA5, HSPA8, HSPD1, HSPH1, IDH1, IER5L, IFI6, IGF2R, IL18, IL32, INF2, ING3, INSIG1, IQGAP1, IRAK1, ITGA5, ITGB4, ITGB5, ITPK1, ITPR1, ITPR2, ITPRID2, IVNS1ABP, KCNK1, KCTD12, KCTD20, KCTD7, KDELR3, KDM5B, KDM7A, KHSRP, KIF14, KIF18A, KIF1C, KIF20A, KIF23, KIF2C, KIFC3, KLF9, KNSTRN, KPNA4, KRT17, KRT80, LANCL1, LDHA, LIFR, LIMCH1, LITAF, LTAP1, LTBP1, MACF1, MACROH2A1, MAFK, MAMLD1, MAN1A1, MAOB, MAP4K4, MARVELD1, MCAM, MCM6, METAP1, METTL17, MGST3, MICAL2, MIEF1, MLEC, MLKL, MPRIP, MRPS35, MSMO1, MT-ND4, MT1E, MT2A, MTCL2, MTMR12, MTOR, MTUS1, MUC1, MVP, MYBL1, MYBL2, MYC, MYH9, MYO10, MYO15B, MYO5A, MYOF, MZT1, NAA15, NAP1L5, NCEH1, NDUFB2, NEBL, NECAP2, NECTIN2, NEK7, NEO1, NFIC, NFKBIA, NFKBIZ, NOC2L, NOP53, NPAS2, NPNT, NPY4R, NR2F2, NSD2, NT5E, NTN4, NUB1, NUCKS1, NUDT5, NUP50, NUP98, NXN, OAS3, OGT, OLFML2A, OLFML2B, OLR1, OSBP2, OSMR, OXA1L, P2RY6, P4HA1, P4HA2, P4HA3, PABPC4, PACS1, PAIP1, PANX1, PAPSS2, PAWR, PDAP1, PDE3A, PDHB, PDK1, PDK4, PEA15, PEDS1, PERP, PFKFB2, PFKFB4, PFN2, PGAM1, PGAP6, PGK1, PGM2L1, PHGDH, PHIP, PHTF2, PIEZO2, PIK3CB, PKM, PKN1, PKP4, PLA2G4A, PLAGL1, PLCXD1, PLEKHA8, PLEKHB2, PLK1, PLOD2, PMEPA1, PODXL, PPARA, PPARGC1A, PPIA, PPM1H, PPP1R13L, PRC1, PRDX5, PRKAR2A, PRPF38A, PRR11, PSMG3, PTDSS2, PTER, PTGS1, PTGS2, PTP4A1, PTP4A2, PTPRF, QSER1, RAB11A, RAB2A, RAB42, RAB5B, RAB7A, RAF1, RALB, RALY, RANBP1, RANGAP1, RAP1GAP, RAP2B, RAPGEF1, RBM15B, RBM27, RECQL, REEP3, RHBDL1, RHOB, RHOBTB1, RIMOC1, RNASEH2A, RNF145, RNF182, RNF26, RNMT, RORC, RPL13A, RPL15, RPL23, RPL34, RPL41, RPS13, RPS16, RPS21, RPS27, RPS27L, RPS5, RPS6KA3, RRM2, RRP1B, RUMY2, RYR2, S100A4, S100A6, S100P, SAMD11, SAR1A, SCARA3, SCRIB, SDC1, SDC2, SEC24C, SEC24D, SEC61G, SELENBP1, SEMA5A, SERP1, SFT2D2, SFXN1, SGPP1, SH3GL2, SIGMAR1, SIK1, SIM2, SIVA1, SKA3, SLC26A2, SLC29A1, SLC29A4, SLC2A1, SLC2A13, SLC30A7, SLC44A1, SLC6A9, SLC7A11, SLC7A2, SMARCC1, SMS, SNAI2, SNED1, SOAT1, SOD1, SORT1, SOWAHC, SPDL1, SPINK6, SPTBN1, SPTSSA, SQLE, SRD5A1, SSBP3, SSR1, SSR2, SSTR1, ST14, ST3GAL1, STARD4, STC2, STIP1, STK24, STOM, STS, STT3B, SUN1, SURF4, SYNE1, SYNPO, TADA3, TAGLN2, TARDBP, TCF3, TEAD1, TENT5A, TES, TGFBR2, TIFA, TJP2, TMBIM6, TMEM245, TMEM47, TNFAIP2, TNFAIP8, TNFRSF12A, TNFRSF21, TNS3, TOB1, TOMM7, TOR4A, TPD52L2, TPI1, TPR, TPX2, TRAF3IP2, TRIM27, TRIM29, TRIO, TRIP13, TSPAN18, TTL, TVP23A, TYRO3, UACA, UAP1, UBAP2, UBASH3B, UBE2S, UBE2Z, UBE3C, UBR4, UPP1, USF2, USH1C, USP24, USP6NL, UTRN, VANGL1, VMP1, WDR1, WEE1, WNT10B, YWHAZ, ZNF282, ZNF292, ZNF331, ZNF385A, ZNF503

Column: 41419_2020_3104_MOESM10_ESM.docx-5-Target_gene_name
Caption: analyses of 53 primary LSCCs and matched adjacent normal mucosa tissues (ANM) (Supplementary Table **S5**)  Supplementary Table S1-S9
Genes (10): ETS1, HK2, MYC, PDK1, PFKFB3, PLK1, PTEN, SKA3, SP1, YY1

Column: 41419_2020_3104_MOESM10_ESM.docx-6-Gene_symbol
Caption: analyses of 53 primary LSCCs and matched adjacent normal mucosa tissues (ANM) (Supplementary Table **S5**)  Supplementary Table S1-S9
Genes (46): CD276, CDH3, CENPF, COL12A1, COL17A1, COL1A1, COL1A2, COL3A1, COL4A1, COL4A2, COL5A1, COL5A2, COL6A3, COL7A1, ECT2, FANCI, FN1, FOXM1, FSCN1, GJA1, GPNMB, H2AC16, IFI27, ITGA6, KPNA2, KRT17, LAMA3, LAMC2, LUM, MCM2, MKI67, MYO1B, ODC1, PHLDB2, PLAU, POSTN, SKA3, SLC16A1, SLC2A1, SLC7A5, SPAG5, SULF1, TGFBI, TNC, TOP2A, TP63

Column: 41419_2020_3104_MOESM10_ESM.docx-7-Gene_symbol
Caption: analyses of 53 primary LSCCs and matched adjacent normal mucosa tissues (ANM) (Supplementary Table **S5**)  Supplementary Table S1-S9
Genes (9): ETS1, HK2, MYC, PDK1, PFKFB3, PLK1, SKA3, SP1, YY1
